Paper: PMC12640115
Gene lists read by software from the paper's tables and supplementary files (Rummagene). Names were converted to human gene symbols, whatever the organism studied; row order is not kept.

Column: mmc2.docx-1-Name
Genes (8): DDX3X, FKBP9, GAPDH, HSPA5, IGF2BP1, MCM3, MYC, PDGFB

Column: mmc4.xlsx-NEO_Proteins_result-Gene_symbol
Genes (529): AAAS, ABCE1, ACAP2, ACLY, ACTA2, ACTB, ACTG1, ACTL6A, ACTN1, ACTN4, ACTR3, AFAP1L1, AIFM1, ALB, ALDH3A2, ALDH3B1, ALDOA, ALOX12B, ALPP, ALYREF, AMY1B, ANKFY1, ANXA1, ANXA2, ANXA5, AP1M1, AP2M1, API5, APOA1, APOE, ARCN1, ARG1, ARPC4-TTLL3, ATAD3A, ATP5F1A, ATP5F1B, ATP5F1C, AZGP1, BAIAP2, BASP1, BCLAF1, BGN, BPIFA2, BSG, C1QBP, C3, C4B, CALD1, CALML5, CALU, CAP1, CAP2, CAPZA1, CAPZA2, CAPZB, CARM1, CASP14, CAT, CAVIN1, CCDC86, CCT2, CCT3, CCT4, CCT5, CCT6A, CCT7, CCT8, CD2BP2, CDC5L, CDC73, CDSN, CKAP4, CLK1, CLNS1A, CLPX, CLTC, CLU, CMAS, CMSS1, COL12A1, COL1A1, COL1A2, COL3A1, COL6A1, COL6A2, COL6A3, COPE, CORO1B, CORO1C, CPA4, CPSF7, CRMP1, CRYAA, CST4, CSTA, CSTF1, CTSD, CWF19L1, CYB5R3, DARS1, DBN1, DCAF13, DCD, DCTN2, DCTN4, DDOST, DDX17, DDX21, DDX39B, DDX3X, DDX47, DDX49, DDX5, DDX56, DDX6, DECR1, DEFA1B, DEK, DHX15, DIMT1, DKC1, DLD, DLST, DNAJC7, DNAJC8, DPP7, DSC1, DSG1, DSG2, DSP, EEF1A1, EEF1B2, EEF1G, EEF2, EFHD2, EFTUD2, EIF2A, EIF2B4, EIF2S2, EIF2S3, EIF3D, EIF3E, EIF3L, EIF4A1, EIF4A3, EIF4B, EIF5, ELAVL1, EMD, ENO1, ERGIC1, EXOSC2, EXOSC3, FAR1, FBL, FGA, FGB, FGG, FKBP8, FLG, FLG2, FLNA, FLOT2, FMC1-LUC7L2, FN1, FOXRED1, FSCN1, FTL, FUBP1, FUBP3, G3BP1, G3BP2, G6PD, GAPDH, GDI2, GET4, GGCT, GLYR1, GNL3, GPATCH11, GPR108, GPRC5A, GRSF1, GRWD1, GSDMA, GTF3C5, H1-0, H1-10, H1-2, H1-4, H1-5, H2AC19, H2AZ1, H2BC18, H3C14, H4C1, HADHB, HBA2, HBB, HBD, HDAC1, HDAC2, HNRNPA0, HNRNPA1, HNRNPA2B1, HNRNPAB, HNRNPC, HNRNPD, HNRNPDL, HNRNPF, HNRNPH1, HNRNPH2, HNRNPK, HNRNPL, HNRNPLL, HNRNPM, HNRNPR, HNRNPU, HNRNPUL2, HOMER1, HRNR, HSP90AB1, HSPA5, HSPA8, HSPA9, HSPD1, IFIT3, IFIT5, IGF2BP2, IGLL5, IKBIP, IL3RA, ILF3, IMPDH2, IVNS1ABP, JUP, KBTBD3, KCTD2, KHDRBS1, KHSRP, KIF11, KPLCE, KPNA2, KPNA3, KPNA4, KPRP, KRR1, KRT1, KRT10, KRT14, KRT16, KRT17, KRT18, KRT2, KRT3, KRT34, KRT38, KRT5, KRT6A, KRT6B, KRT7, KRT77, KRT78, KRT8, KRT80, KRT85, KRT9, LBR, LCN1, LDHA, LDHB, LENG9, LGALS7B, LIMA1, LMNA, LORICRIN, LRRC59, LRRFIP2, LSM14A, LTF, LUC7L3, LUM, MAP4, MAT2A, MBD2, MDH2, MFGE8, MPO, MRPL15, MRPL19, MRPL44, MRPL45, MRTO4, MTHFD2, MTMR14, MYH9, MYL6, MYO1C, MYO1E, NAP1L1, NAP1L4, NARS1, NCCRP1, NFIA, NMT1, NOC4L, NONO, NOP58, NPM1, NSA2, NT5C2, NUCLEOLIN, NUSAP1, OASL, ODR4, P4HA1, P4HB, PABPC1, PABPC4, PABPN1, PACSIN2, PACSIN3, PCNA, PDIA3, PDIA6, PDLIM7, PFKFB2, PFKFB3, PFKFB4, PFN1, PGAM5, PGD, PHB2, PIP5K1C, PKM, PKP1, PLEC, PLRG1, PLS3, POF1B, POLDIP3, POLR1E, POSTN, PPA1, PPAN-P2RY11, PPIA, PPM1B, PPP1CB, PPP2R1A, PRDX1, PRDX2, PRKRA, PRMT1, PRMT5, PRPF19, PRPF31, PRPF4, PRPS1, PRPS2, PRRG1, PRSS2, PRSS3, PSMA1, PSMA3, PSMA4, PSMB6, PSMC1, PSMC2, PSMC3, PSMC4, PSMD12, PSMD14, PSMD3, PSMD4, PSMD5, PTBP1, PTBP2, PTMA, PTPRQ, PUF60, QPRT, RACK1, RBBP4, RBBP7, RBFOX2, RBM10, RBM14, RBM17, RBM34, RBM39, RBMS3, RCC1, RCC2, REPIN1, REV1, RIOK1, RNH1, RPF2, RPL13, RPL15, RPL18, RPL27A, RPL29, RPL3, RPL4, RPL6, RPL7, RPL7A, RPL8, RPN2, RPS12, RPS2, RPS25, RPS27A, RPS3, RPS3A, RPS4X, RPS6, RPS9, RRP1, RRP9, RSL1D1, RTCB, RUVBL1, RUVBL2, S100A8, S100A9, SBSN, SCYL2, SERBP1, SERPINA1, SERPINA12, SERPINB12, SERPINB3, SERPINC1, SERPINH1, SF1, SF3A2, SF3A3, SF3B2, SF3B3, SF3B4, SFXN1, SH3D19, SHMT2, SLAIN2, SLC25A22, SLC25A3, SLC4A1, SMAD9, SMNDC1, SMOC1, SMU1, SNRNP70, SNRPA, SNRPD3, SPIN1, SPIN2A, SPINDOC, SQSTM1, SRSF1, SRSF6, SRSF7, SRSF8, SSB, STAU2, STK38, STK38L, STOM, SUB1, SYNCRIP, SYPL1, TAB1, TAF4, TBL2, TCP1, TENT5A, TFAP2B, TGFBI, TGM1, TGM3, THBS1, THRAP3, TKT, TMOD3, TMPO, TOE1, TPM1, TPM3, TPM4, TRA2A, TRAP1, TRIM21, TRIP6, TSLIG3A, TSLIG3B, TUBA1A, TUBB, TUBB4A, TUBB4B, TUBB6, TUBG1, TUFM, TXNDC5, U2AF2, UBA1, UGDH, USP39, UTP11, UTP15, VAV2, VCL, VCP, VDAC2, VIM, VTN, WARS1, WDR1, WDR77, WDR82, WTAP, XRCC6, YBX1, YBX3, YME1L1, YTHDF2, YWHAE, YWHAZ, ZC3HAV1

Column: mmc4.xlsx-OE_Proteins_result-Gene_symbol
Genes (1844): AAAS, AAMP, AARS1, AASDHPPT, ABCB10, ABCE1, ABCF1, ABCF2-H2BK1, ABRACL, ACAA2, ACADM, ACADVL, ACAP2, ACAT1, ACAT2, ACIN1, ACLY, ACO1, ACO2, ACOT1, ACOT7, ACOT9, ACOX1, ACP1, ACTA2, ACTB, ACTG1, ACTL6A, ACTN1, ACTN4, ACTR1A, ACTR2, ACTR3, ADAR, ADD1, ADH5, ADI1, ADISSP, ADK, ADRM1, ADSL, ADSS2, AFG3L2, AGA, AGMAT, AHCY, AHCYL1, AHNAK, AHSA1, AIFM1, AIMP1, AIMP2, AIP, AK1, AK2, AK3, AK6, AKR1A1, AKR1B1, AKR1E2, AKT1S1, ALB, ALDH18A1, ALDH1B1, ALDH2, ALDH3A2, ALDH3B1, ALDH7A1, ALDH9A1, ALDOA, ALDOC, ALG1, ALKBH5, ALOX12B, ALPP, ALYREF, AMPD2, ANP32A, ANP32B, ANP32E, ANXA1, ANXA11, ANXA2, ANXA4, ANXA5, ANXA6, AP1B1, AP1G1, AP1M1, AP2A1, AP2B1, AP2M1, AP3B1, APEH, APEX1, API5, APMAP, APOE, APRT, ARCN1, ARF3, ARF4, ARFGAP1, ARG1, ARHGDIA, ARL6IP5, ARPC3, ARPC4, ARPC5, ARPC5L, ARRDC1, ASB18, ASCC1, ASNS, ASS1, ATAD1, ATAD3A, ATAD3B, ATIC, ATOX1, ATP13A1, ATP1A1, ATP1B3, ATP2A2, ATP5F1A, ATP5F1B, ATP5F1C, ATP5F1D, ATP5ME, ATP5MJ, ATP5PD, ATP5PF, ATP5PO, ATP6V0D1, ATP6V1B2, ATP6V1E1, ATP6V1G2, ATXN10, ATXN2L, AZGP1, BACC1, BAG2, BAG6, BASP1, BAX, BCAT1, BCLAF1, BLMH, BLOC1S2, BMS1, BOP1, BORCS5, BPIFA2, BPNT1, BRCC3, BROX, BSG, BTF3, BTF3L4, BUB3, BUD23, BYSL, BZW1, C15orf40, C17orf75, C1QBP, C1orf35, CA2, CACYBP, CAD, CADM1, CALD1, CALM2, CALML5, CALR, CALU, CAMK2B, CAND1, CANX, CAP1, CAP2, CAPN2, CAPNS1, CAPRIN1, CAPZA1, CAPZA2, CAPZB, CARM1, CARS1, CASP14, CAT, CAVIN1, CBR1, CBS, CBX1, CBX3, CBX5, CBX8, CCAR1, CCAR2, CCDC124, CCDC47, CCDC86, CCT2, CCT3, CCT4, CCT5, CCT6A, CCT7, CCT8, CD2AP, CD2BP2, CD47, CDC23, CDC37, CDC42, CDC42EP1, CDC5L, CDC73, CDK1, CDKAL1, CDKN2A, CDSN, CDV3, CELF1, CEP170, CEPT1, CFDP1, CFL1, CHCHD2, CHCHD3, CHD4, CHERP, CHLSN, CHMP4B, CHMP5, CHORDC1, CHP1, CHTOP, CISD2, CKAP5, CKB, CKMT1A, CLIC1, CLINT1, CLK1, CLNS1A, CLP1, CLPB, CLPX, CLTA, CLTC, CLUH, CMAS, CMPK1, CMSS1, CNBP, CNDP2, CNN3, CNOT1, CNP, CNPY2, CNTNAP4, COA6, COA7, COASY, COL12A1, COL1A1, COL1A2, COL4A2, COL6A3, COLGALT1, COMT, COPA, COPB1, COPE, COPG1, COPG2, COPS2, COPS3, COPS8, COQ6, COQ8A, CORO1B, CORO1C, COX4I1, COX5A, COX5B, COX6B1, COX7C, COXFA4, CPNE1, CPNE3, CPOX, CPS1, CPSF6, CPSF7, CPVL, CRKL, CRNKL1, CRYAA, CRYZ, CS, CSDE1, CSE1L, CSNK1A1, CSNK2A1, CSNK2A2, CSNK2B, CSTA, CSTB, CSTF1, CSTF2, CTBP1, CTBP2, CTH, CTNNA1, CTNND1, CTPS1, CTPS2, CTSD, CTTN, CUL4B, CUTA, CWC27, CWF19L1, CYB5R1, CYB5R3, CYC1, CYCS, CYFIP2, CYP51A1, CZIB, DAD1, DAP3, DARS1, DAZAP1, DBF4B, DBI, DBN1, DBNL, DCAF13, DCAKD, DCD, DCTN1, DCTN2, DCTN4, DCTPP1, DCXR, DDAH1, DDB1, DDI2, DDOST, DDT, DDX1, DDX17, DDX18, DDX19A, DDX21, DDX23, DDX27, DDX28, DDX39B, DDX3X, DDX42, DDX46, DDX47, DDX49, DDX5, DDX50, DDX52, DDX54, DDX56, DDX6, DEK, DENR, DFFA, DGKE, DHCR24, DHCR7, DHFR, DHX15, DHX30, DHX38, DHX57, DHX8, DHX9, DIAPH1, DIMT1, DIS3, DKC1, DLAT, DLD, DLST, DNAAF5, DNAJA1, DNAJA2, DNAJA3, DNAJB1, DNAJC19, DNAJC2, DNAJC7, DNAJC8, DNAJC9, DNASE2, DNM1, DNM2, DNMT1, DNPH1, DPP7, DPYSL2, DR1, DRAP1, DRG2, DSC1, DSC3, DSG1, DSP, DUT, DYNC1H1, DYNC1LI1, DYNC1LI2, DYNLL2, DYNLRB2, EBNA1BP2, EBP, ECH1, ECHS1, ECI1, ECPAS, EDC4, EDF1, EEF1A1, EEF1B2, EEF1D, EEF1E1, EEF1G, EEF2, EFCC1, EFHD2, EFTUD2, EHD1, EHD4, EI24, EIF1, EIF2A, EIF2B3, EIF2B4, EIF2B5, EIF2D, EIF2S1, EIF2S2, EIF2S3, EIF3A, EIF3B, EIF3CL, EIF3D, EIF3E, EIF3F, EIF3G, EIF3H, EIF3I, EIF3J, EIF3K, EIF3L, EIF3M, EIF4A1, EIF4A2, EIF4A3, EIF4B, EIF4E, EIF4EBP1, EIF4G1, EIF4G2, EIF4H, EIF5, EIF5A, EIF5B, EIF6, ELAC2, ELAVL1, ELOB, ELP3, EMC6, EMD, EMG1, ENO1, ENO3, ENSA, EPB41, EPB41L2, EPRS1, ERGIC1, ERH, ERLIN2, ERO1A, ERP29, ERP44, ESD, ESYT1, ETF1, ETFA, ETFB, EWSR1, EXOSC10, EXOSC2, EXOSC4, EXOSC6, EXOSC8, EXOSC9, EYS, EZR, FAAH2, FABP5, FAF1, FAF2, FAHD1, FAHD2A, FAM162A, FAR1, FARSA, FARSB, FASN, FAU, FBL, FBXO24, FDPS, FEN1, FGB, FGG, FH, FHL1, FIP1L1, FKBP10, FKBP1A, FKBP2, FKBP3, FKBP4, FKBP8, FKBP9, FLG, FLG2, FLII, FLNA, FLNB, FLOT1, FLOT2, FN1, FOXRED1, FRG1, FSCN1, FTH1, FTSJ3, FUBP1, FUBP3, FUS, FXR2, G3BP1, G3BP2, G6PD, GANAB, GAPDH, GAPVD1, GARS1, GART, GATAD2B, GATD3, GCFC2, GCN1, GCSH, GDI1, GDI2, GEMIN2, GEMIN7, GET3, GET4, GFM1, GFPT1, GGCT, GHDC, GINS3, GINS4, GIPC1, GLA, GLO1, GLOD4, GLRX3, GLRX5, GLS, GLUD1, GLYR1, GMFB, GMPS, GNA13, GNB1, GNB2, GNL3, GNPDA1, GNS, GORASP2, GOT1, GOT2, GPATCH11, GPHN, GPI, GPKOW, GPS1, GPX1, GRHPR, GRPEL1, GRSF1, GRWD1, GSDMA, GSN, GSR, GSS, GSTO1, GSTP1, GTF2E1, GTF2F1, GTF2I, GTF3C4, GTF3C5, GTPBP1, GTPBP4, H1-0, H1-10, H1-2, H1-3, H1-4, H1-5, H2AC19, H2AX, H2AZ1, H2BC18, H2BC3, H3C14, H4C1, HACD3, HADH, HADHA, HADHB, HARS1, HAT1, HAX1, HBA2, HBB, HBD, HCFC1, HDAC1, HDAC2, HDAC3, HDDC2, HDGF, HDGFL2, HDHD5, HDLBP, HEATR1, HEATR3, HEBP2, HECTD1, HEXB, HGS, HIBADH, HIC2, HINT2, HK1, HMGA1, HMGB1, HMGB2, HMGB3, HMGCS1, HMOX2, HNRNPA0, HNRNPA1, HNRNPA2B1, HNRNPA3, HNRNPAB, HNRNPC, HNRNPD, HNRNPDL, HNRNPF, HNRNPH1, HNRNPH2, HNRNPH3, HNRNPK, HNRNPL, HNRNPLL, HNRNPM, HNRNPR, HNRNPU, HNRNPUL2, HP1BP3, HPRT1, HRNR, HSD17B10, HSD17B4, HSDL2, HSP90AA1, HSP90AB1, HSP90B1, HSPA14, HSPA1B, HSPA4, HSPA4L, HSPA5, HSPA8, HSPA9, HSPB1, HSPD1, HSPE1, HSPG2, HSPH1, HUWE1, HYOU1, IARS1, IARS2, IBA57, IDE, IDH1, IDH3A, IDI1, IFRD2, IFT27, IGF2BP1, IGF2BP2, IGF2BP3, IKBIP, IL36G, ILF2, ILF3, ILK, ILKAP, IMMT, IMPA2, IMPDH1, IMPDH2, IPO4, IPO5, IPO7, IPO8, IQGAP1, IRS4, ISOC1, ISYNA1, ITPA, IVNS1ABP, JPT1, JPT2, JUP, KARS1, KATNA1, KCTD12, KCTD2, KDM4B, KDM4C, KEAP1, KHDRBS1, KHSRP, KIF11, KIF5B, KPLCE, KPNA1, KPNA2, KPNA4, KPNA6, KPNA7, KPNB1, KPRP, KRR1, KRT1, KRT10, KRT14, KRT16, KRT17, KRT18, KRT2, KRT23, KRT3, KRT38, KRT5, KRT6A, KRT6B, KRT7, KRT73, KRT77, KRT78, KRT8, KRT85, KRT9, KTN1, KYAT3, LAMP1, LAMP2, LAMTOR1, LAMTOR5, LAP3, LARP4B, LARS1, LASP1, LBR, LCLAT1, LCN1, LDHA, LDHB, LETM1, LGALS3BP, LGALS7B, LIG3, LIMA1, LMAN1, LMNA, LMNB1, LMNB2, LONP1, LORICRIN, LRPPRC, LRRC40, LRRC47, LRRC59, LSM12, LSM14A, LSM3, LSM4, LSM5, LSM6, LSM7, LSM8, LTA4H, LTF, LUC7L, LUC7L2, LUC7L3, LYAR, LYN, LYPLA1, LYZ, MACROH2A1, MAGOHB, MAGT1, MAL2, MANF, MAP1A, MAP3K7, MAP4, MAP7, MAPK1, MAPK1IP1L, MAPKAPK5, MAPRE1, MARCKS, MARCKSL1, MARS1, MAT2A, MAT2B, MATR3, MBD2, MBD3, MCAT, MCCC2, MCM2, MCM3, MCM4, MCM5, MCM6, MCM7, MCTS1, MCU, MDH1, MDH2, ME2, MED25, MFGE8, MICOS13, MIF, MKRN2, MLF2, MMUT, MOB2, MOGS, MPDU1, MPG, MPI, MRM3, MRPL1, MRPL11, MRPL12, MRPL15, MRPL16, MRPL17, MRPL19, MRPL3, MRPL38, MRPL39, MRPL4, MRPL40, MRPL41, MRPL44, MRPL45, MRPL46, MRPL47, MRPL48, MRPL49, MRPS11, MRPS16, MRPS23, MRPS24, MRPS30, MRPS5, MRPS6, MRPS7, MRTO4, MSH6, MSI2, MSN, MT-CO2, MTA2, MTAP, MTCH2, MTDH, MTHFD1, MTHFD1L, MTHFD2, MTHFS, MTMR14, MTPAP, MTPN, MTREX, MTX1, MYBBP1A, MYBL1, MYG1, MYH10, MYH9, MYL12B, MYL6, MYLK3, MYO1A, MYO1C, MYO1E, MYO6, NAA15, NAA25, NAA50, NACA, NAMPT, NANS, NAP1L1, NAP1L4, NAPA, NARS1, NASP, NAT10, NAXE, NCAPH, NCCRP1, NCLN, NCSTN, NDFIP2, NDUFA12, NDUFA2, NDUFA5, NDUFA8, NDUFAB1, NDUFB4, NDUFS2, NDUFS3, NDUFS7, NDUFS8, NDUFV1, NDUFV2, NDUFV3, NEDD8-MDP1, NEFM, NEK6, NEK9, NELFA, NELFB, NELFE, NENF, NES, NFATC2IP, NFIB, NHERF1, NHP2, NIFK, NIPSNAP1, NIT2, NKRF, NME1, NME1-NME2, NMT1, NNT, NOB1, NOC2L, NOC4L, NOL7, NOLC1, NONO, NOP2, NOP56, NOP58, NOSIP, NPC2, NPEPPS, NPM1, NPM3, NSA2, NSDHL, NSF, NSFL1C, NSUN2, NSUN5, NT5C2, NT5DC1, NTMT1, NTPCR, NUCLEOLIN, NUDC, NUDCD1, NUDT21, NUFIP2, NUMA1, NUP133, NUP188, NUP210, NUP43, NUP50, NUP85, NUP93, NUTF2P4, NXF1, OASL, OAT, ODR4, OGT, OLA1, OSBPL8, OSGEP, OSTC, OTUB1, OTUD6B, OXSR1, P4HA1, P4HB, PA2G4, PABPC1, PABPC4, PABPN1, PACSIN2, PACSIN3, PAFAH1B1, PAFAH1B2, PAFAH1B3, PAICS, PAIP1, PAK1, PAK2, PARK7, PARP1, PCBD1, PCBP1, PCBP2, PCK2, PCLO, PCMT1, PCNA, PCNP, PCYOX1, PDAP1, PDCD10, PDCD11, PDCD4, PDCD5, PDCD6, PDCD6IP, PDE12, PDE4D, PDHA1, PDHB, PDHX, PDIA3, PDIA4, PDIA6, PDLIM1, PDLIM5, PDLIM7, PEBP1, PEDS1-UBE2V1, PELP1, PEPD, PES1, PFAS, PFDN1, PFDN5, PFDN6, PFKFB2, PFKFB3, PFKFB4, PFKL, PFKM, PFKP, PFN1, PGAM1, PGAM5, PGD, PGK1, PGLS, PGM1, PGM3, PGP, PGRMC1, PGRMC2, PHAX, PHB1, PHB2, PHF5A, PHGDH, PICALM, PIN4, PIP, PIP5K1A, PITPNB, PITRM1, PKM, PKN2, PKP1, PKP3, PLAA, PLD3, PLEC, PLEKHA4, PLEKHG3, PLIN3, PLK1, PLRG1, PLS1, PLS3, PMPCA, PMPCB, PMVK, PNN, PNP, PNPT1, POGLUT3, POLD1, POLD2, POLDIP2, POLDIP3, POLE3, POLE4, POLR1D, POLR1E, POLR2B, POP1, POR, PPA1, PPA2, PPAN-P2RY11, PPAT, PPHLN1, PPIA, PPIAP59, PPIB, PPID, PPIE, PPIF, PPIH, PPIP5K2, PPM1B, PPM1G, PPME1, PPP1CA, PPP1CB, PPP1CC, PPP1R12A, PPP1R7, PPP2CA, PPP2R1A, PPP2R2A, PPP2R5C, PRCP, PRDX1, PRDX2, PRDX3, PRDX4, PRDX5, PRDX6, PREB, PREP, PRIM1, PRIM2, PRKAA1, PRKACB, PRKAR2A, PRKCSH, PRKDC, PRKRA, PRMT1, PRMT3, PRMT5, PRPF19, PRPF3, PRPF31, PRPF38A, PRPF4, PRPF40A, PRPF8, PRPS1, PRPS2, PRPSAP1, PRPSAP2, PRRC2A, PRRG1, PRSS2, PRSS3, PSAP, PSAT1, PSIP1, PSMA1, PSMA2, PSMA3, PSMA4, PSMA5, PSMA6, PSMA7, PSMB1, PSMB3, PSMB4, PSMB5, PSMB6, PSMB7, PSMC1, PSMC2, PSMC3, PSMC4, PSMC5, PSMC6, PSMD1, PSMD11, PSMD12, PSMD13, PSMD14, PSMD2, PSMD3, PSMD4, PSMD5, PSMD6, PSMD7, PSMD8, PSMD9, PSME1, PSME3, PSMF1, PSMG1, PSPC1, PSPH, PTBP1, PTBP2, PTBP3, PTCD3, PTGES3, PTMA, PTPA, PTRHD1, PUF60, PUS1, PWP2, PYCR1, PYCR2, PYCR3, PYGL, PYHIN1, QARS1, QKI, QPCTL, QPRT, RAB10, RAB11B, RAB15, RAB1B, RAB2A, RAB35, RAB40C, RAB5C, RAB7A, RABGGTB, RAC1, RACK1, RAD21, RAD23B, RAD50, RAE1, RAN, RANBP1, RANBP2, RANBP3, RANGAP1, RAP1B, RARS1, RARS2, RAVER1, RBBP4, RBBP7, RBFOX2, RBM10, RBM14, RBM17, RBM22, RBM25, RBM26, RBM3, RBM34, RBM39, RBM4, RBM42, RBM45, RBMS2, RBMX, RCC1, RCC2, RDH13, RDH14, RDX, RECQL, REXO4, RFC2, RFC4, RFC5, RHOA, RIDA, RIF1, RIMKLB, RIMOC1, RING1, RIOK1, RIOX2, RMDN3, RNH1, RNMT, RNPEP, RNPS1, RO60, RPA1, RPA2, RPA3, RPF2, RPL10, RPL10A, RPL11, RPL12, RPL13, RPL13A, RPL14, RPL15, RPL17-C18orf32, RPL18, RPL18A, RPL19, RPL21, RPL22, RPL23, RPL23A, RPL24, RPL26, RPL27, RPL27A, RPL28, RPL29, RPL3, RPL30, RPL31, RPL32, RPL34, RPL35, RPL36, RPL36A-HNRNPH2, RPL37A, RPL39, RPL4, RPL5, RPL6, RPL7, RPL7A, RPL8, RPL9, RPLP0, RPLP1, RPLP2, RPN1, RPN2, RPRD1A, RPRD1B, RPS10, RPS11, RPS12, RPS13, RPS14, RPS15, RPS15A, RPS16, RPS18, RPS19, RPS2, RPS20, RPS21, RPS24, RPS25, RPS26, RPS27, RPS27A, RPS28, RPS29, RPS3, RPS3A, RPS4X, RPS5, RPS6, RPS7, RPS8, RPS9, RPSA, RPUSD3, RRAGB, RRBP1, RRM2, RRP1, RRP15, RRP1B, RRP8, RRP9, RRS1, RSL1D1, RTCB, RTN3, RTN4, RTRAF, RUVBL1, RUVBL2, S100A13, S100A8, S100A9, S1PR4, SACM1L, SAE1, SAFB, SAFB2, SAMM50, SAR1A, SARNP, SARS1, SARS2, SART1, SART3, SBDS, SBF2, SBSN, SCAF4, SCAMP3, SCARB1, SCFD1, SCP2, SCYL1, SCYL2, SDHA, SDHB, SEC13, SEC22B, SEC31A, SEC61G, SELENOF, SEPHS1, SEPTIN10, SEPTIN11, SEPTIN2, SEPTIN7, SEPTIN9, SERBP1, SERPINA12, SERPINB12, SERPINB3, SERPINB6, SERPINC1, SERPINH1, SET, SF1, SF3A1, SF3A2, SF3A3, SF3B1, SF3B2, SF3B3, SF3B4, SF3B5, SF3B6, SFN, SFPQ, SFXN1, SFXN3, SFXN4, SGTA, SH3BGRL, SH3GL1, SHMT2, SHOC2, SKIC2, SKIC8, SKP1, SLC16A1, SLC1A5, SLC25A1, SLC25A11, SLC25A12, SLC25A13, SLC25A22, SLC25A3, SLC25A33, SLC25A5, SLC25A6, SLC2A1, SLC32A1, SLC39A7, SLC3A2, SLC43A3, SLC7A5, SLC9C2, SLTM, SLX9, SMAD9, SMAP1, SMARCA4, SMARCA5, SMARCB1, SMARCC2, SMC1A, SMC2, SMC3, SMC4, SMNDC1, SMU1, SNAP23, SNCA, SND1, SNRNP200, SNRNP40, SNRNP70, SNRPA, SNRPA1, SNRPC, SNRPD1, SNRPD2, SNRPD3, SNRPE, SNRPG, SNTB1, SNTB2, SNU13, SNW1, SNX1, SNX12, SNX3, SNX5, SOD1, SOD2, SORD, SPCS2, SPIN1, SPINDOC, SPRYD3, SPTAN1, SPTBN1, SQOR, SRFBP1, SRI, SRM, SRP54, SRP68, SRP72, SRP9, SRPK1, SRPK2, SRPRB, SRRM1, SRRM2, SRRT, SRSF1, SRSF11, SRSF2, SRSF3, SRSF4, SRSF5, SRSF6, SRSF7, SRSF9, SS18, SSB, SSBP1, SSR1, SSRP1, ST13, STAG2, STAT1, STAU1, STAU2, STIP1, STK26, STK3, STK38, STK38L, STMN1, STOM, STOML2, STRAP, STRBP, STRC, STT3A, STT3B, STUB1, STX12, SUB1, SUCLG2, SUGT1, SUMO1, SUPT16H, SUPT6H, SUPV3L1, SURF6, SYMPK, SYNCRIP, SYNE1, SYNGR1, SYPL1, TAB1, TAF4, TAGLN2, TALDO1, TARDBP, TARS1, TAT, TBC1D8B, TBCA, TBCE, TBL2, TBL3, TCEA1, TCERG1, TCOF1, TCP1, TEFM, TENT5A, TERF2, TFAM, TFCP2, TFG, TFRC, TGM1, TGM3, THAP11, THBS1, THOC2, THRAP3, THUMPD1, TIMCC, TIMM13, TIMM44, TIMM50, TIMM8A, TIPRL, TKFC, TKT, TLN1, TMA16, TMED10, TMED5, TMED9, TMEM109, TMEM258, TMEM33, TMOD3, TMPO, TMX1, TMX3, TNPO1, TOE1, TOMM20, TOMM22, TOMM34, TOMM40, TOMM5, TOMM70, TOP1, TOP2A, TOP2B, TOR1AIP1, TP53, TPD52, TPD52L2, TPI1, TPM1, TPM3, TPM4, TPR, TPT1, TRA2A, TRA2B, TRAF2, TRAP1, TRAPPC3, TRIM21, TRIM25, TRIM28, TRIM4, TRIP13, TRIP6, TRMT11, TRMT112, TSEN2, TSFM, TSLIG3A, TSLIG3B, TSR1, TTC1, TTC4, TTLL12, TUBA1B, TUBA4A, TUBB, TUBB2B, TUBB4A, TUBB4B, TUBB6, TUBG1, TUFM, TXN, TXNDC12, TXNDC17, TXNDC5, TXNL1, TYMS, U2AF1, U2AF2, U2SURP, UBA1, UBA2, UBA6, UBAP2L, UBE2D3, UBE2E3, UBE2G1, UBE2I, UBE2K, UBE2L3, UBE2M, UBE2N, UBE2T, UBE2V2, UBTF, UBXN1, UCHL1, UCHL3, UCHL5, UCK2, UFC1, UFD1, UFM1, UGDH, UGP2, UHRF1, UMPS, UNC45A, UPF1, UPF3B, UQCRC1, UQCRC2, UQCRFS1, UQCRH, UQCRQ, UROD, USO1, USP14, USP39, USP5, UTP11, UTP14A, UTP15, UTP18, UTP20, VAPA, VARS1, VASP, VAT1, VBP1, VCL, VCP, VDAC1, VDAC2, VDAC3, VIM, VPS29, VPS35, VPS4A, VPS72, VRK1, VTA1, WARS1, WBP2, WDHD1, WDR1, WDR12, WDR5, WDR77, WDR82, XIAP, XPNPEP1, XPNPEP3, XPO1, XPO5, XPOT, XRCC5, XRCC6, XRN2, YARS1, YBX1, YBX3, YME1L1, YTHDF2, YWHAB, YWHAE, YWHAG, YWHAH, YWHAQ, YWHAZ, ZC3H11A, ZC3H15, ZC3HAV1, ZCCHC8, ZFR, ZNF207, ZNF268, ZNF512, ZNF622, ZNF706, ZRANB2, ZW10

Column: mmc4.xlsx-Unique_Peptides-Gene_symbol
Genes (555): AARS1, ABCF1, ACADM, ACAT1, ACAT2, ACIN1, ACLY, ACO2, ACOT7, ACP1, ACTR1A, ACTR3, ADAR, ADSS2, AHCY, AHCYL1, AHNAK, AIFM1, AIMP1, AK1, AK2, ALDH18A1, ALDH1B1, ALDH2, ALDH7A1, ALDH9A1, ALDOA, ANP32A, ANP32B, ANXA6, APEX1, API5, APMAP, APRT, ARCN1, ARF3, ARG1, ARPC4, ASNS, ATIC, ATP1A1, ATP1B3, ATP5F1B, ATP5PD, ATP5PO, ATP6V1B2, ATXN10, BCLAF1, BOP1, BSG, BYSL, BZW1, C1QBP, C1orf35, CA2, CACYBP, CAD, CALM2, CALR, CALU, CAMK2B, CAND1, CANX, CAP1, CBR1, CBS, CBX3, CBX8, CCAR2, CCDC124, CCDC47, CCT2, CCT3, CCT5, CCT6A, CCT8, CDC5L, CDC73, CDV3, CFL1, CKB, CKMT1A, CLIC1, CLTC, CMSS1, CNDP2, COPA, COX4I1, COX5B, CPNE3, CRKL, CS, CSE1L, CSNK2A1, CSTB, CTPS1, CYCS, DCTN1, DCTPP1, DDOST, DDT, DDX1, DDX17, DDX18, DDX21, DDX27, DDX28, DDX39B, DDX3X, DDX46, DDX5, DDX50, DDX6, DEK, DFFA, DHX15, DHX30, DHX9, DIS3, DLAT, DNAJA1, DNAJC7, DNMT1, DUT, DYNC1H1, DYNC1LI1, EBNA1BP2, ECH1, ECHS1, EDC4, EEF1D, EEF2, EFTUD2, EIF2B3, EIF2B4, EIF2S1, EIF3A, EIF3B, EIF3CL, EIF3G, EIF3I, EIF4G1, EIF4H, EIF5A, EIF5B, EIF6, ELP3, ENO1, ENSA, EPRS1, ERH, ESD, ETF1, ETFA, ETFB, EWSR1, EXOSC10, EZR, FABP5, FAR1, FARSA, FARSB, FASN, FBL, FEN1, FH, FIP1L1, FKBP1A, FKBP3, FKBP4, FKBP9, FLNA, FLNB, FLOT1, FTSJ3, FUBP1, FUBP3, FUS, G3BP1, G6PD, GANAB, GAPDH, GARS1, GART, GCN1, GDI2, GLO1, GLUD1, GNL3, GOT1, GOT2, GPI, GPKOW, GPX1, GRPEL1, GRWD1, GSDMA, GSTO1, GSTP1, GTF2I, GTF3C5, GTPBP4, H3C14, H4C1, HADHB, HARS1, HAT1, HCFC1, HDLBP, HK1, HMGB1, HMGB2, HMGB3, HNRNPA0, HNRNPA3, HNRNPAB, HNRNPC, HNRNPD, HNRNPDL, HNRNPH1, HNRNPH3, HNRNPM, HNRNPR, HNRNPUL2, HP1BP3, HPRT1, HSD17B10, HSD17B4, HSP90AA1, HSP90AB1, HSP90B1, HSPA1B, HSPA4, HSPA4L, HSPA5, HSPA8, HSPA9, HSPE1, HSPH1, IARS1, IARS2, IDH1, IGF2BP1, ILF2, ILF3, ILK, IMMT, IPO4, IPO5, IQGAP1, IRS4, JPT2, KARS1, KHSRP, KIF5B, KPNB1, LAP3, LARS1, LBR, LDHA, LDHB, LETM1, LMNB1, LMNB2, LRPPRC, LRRC47, LRRC59, LSM3, LTA4H, LUC7L2, LYAR, MACROH2A1, MAP4, MAPRE1, MARCKS, MARCKSL1, MARS1, MATR3, MCM2, MCM3, MCM5, MCM6, MCM7, MDH1, MDH2, MRPL12, MRPL3, MSH6, MTA2, MTDH, MTHFD1, MTHFD1L, MYBBP1A, MYH10, MYL12B, MYL6, NAA15, NAMPT, NANS, NAP1L1, NARS1, NASP, NAT10, NDUFS3, NMT1, NOLC1, NOP2, NOP56, NPEPPS, NPM1, NSA2, NSF, NSFL1C, NSUN2, NUCLEOLIN, NUDC, NUDT21, NUP43, NUP50, OAT, OLA1, PA2G4, PAFAH1B3, PAICS, PARK7, PARP1, PCBP1, PCBP2, PCK2, PCMT1, PCNA, PCNP, PDCD5, PDCD6IP, PDHB, PDIA4, PEBP1, PFKM, PFN1, PGAM1, PGAM5, PGD, PGK1, PGM1, PGRMC1, PHB1, PHB2, PHGDH, PITPNB, PLS3, PNN, PNP, PPA1, PPAT, PPIA, PPIB, PPM1G, PPP1CA, PPP2R1A, PRDX1, PRDX3, PRDX4, PRDX5, PRDX6, PRKCSH, PRKDC, PRPF8, PRPS2, PSAP, PSAT1, PSMA1, PSMA5, PSMA6, PSMB1, PSMC1, PSMC2, PSMC3, PSMC4, PSMC5, PSMC6, PSMD1, PSMD11, PSMD12, PSMD14, PSMD2, PSMD3, PSME3, PTBP3, PTGES3, PTMA, PWP2, PYGL, QARS1, QKI, RACK1, RAD23B, RAN, RANBP1, RANGAP1, RARS1, RBBP4, RBM14, RBM22, RBMX, RCC1, RHOA, RPF2, RPL10A, RPL11, RPL12, RPL13, RPL13A, RPL14, RPL18, RPL18A, RPL19, RPL23, RPL23A, RPL24, RPL27, RPL27A, RPL3, RPL31, RPL5, RPL9, RPLP0, RPLP2, RPN2, RPRD1A, RPS10, RPS11, RPS12, RPS13, RPS14, RPS16, RPS18, RPS19, RPS20, RPS25, RPS27, RPS4X, RPS5, RPS8, RPS9, RPSA, S100A8, SAFB, SARNP, SARS1, SCP2, SCYL2, SDHA, SEC31A, SEPTIN11, SERPINH1, SET, SF3A1, SF3B1, SF3B2, SF3B3, SFPQ, SFXN1, SH3GL1, SHMT2, SLC1A5, SLC25A5, SLC25A6, SLC3A2, SMARCA5, SMC1A, SMC2, SND1, SNRNP200, SNRPA1, SNRPD2, SNU13, SPTAN1, SQOR, SRM, SRPRB, SRRM1, SRRM2, SRRT, SRSF9, SSB, SSBP1, SSRP1, ST13, STIP1, STMN1, STRAP, SUGT1, SUPT16H, SYNCRIP, TAGLN2, TALDO1, TARS1, TBCA, TBL2, TCOF1, TCP1, TGM3, THRAP3, TIMM13, TKT, TLN1, TMX1, TNPO1, TOMM40, TOP1, TPI1, TPR, TRAP1, TRIM28, TSLIG3B, TTLL12, TUBA1B, TUBB6, TUFM, TXN, TXNDC17, TXNDC5, U2AF1, U2AF2, U2SURP, UBA1, UBA2, UBAP2L, UBE2I, UBE2L3, UBE2M, UBE2N, UCHL1, UCHL5, UGP2, UMPS, UPF3B, UQCRC1, UQCRC2, UROD, VARS1, VCL, VCP, VDAC1, VDAC2, VDAC3, VPS4A, WARS1, XPO1, XRCC5, XRCC6, YARS1, YWHAE, YWHAQ, YWHAZ

Column: mmc5.xlsx-Pearlman_correlation_TCGA-LIHC-Gene
Genes (227): AAR2, ABTB1, ADORA2A, ADRM1, AJUBA, AKR1B10, ANKRD13B, ANKRD39, ANXA3, APBA2, APRT, AREG, ARHGAP27, ARMC7, ARPC2, BATF3, BCL2L1, BMP4, BRMS1, C12orf75, C19orf25, C2CD4C, CABLES1, CACNA1G, CACNA1H, CARMIL2, CAVIN1, CCDC102A, CCDC124, CCDC24, CCDC74B, CCN1, CCND3, CCNDBP1, CCZ1, CD2BP2, CD9, CDK2AP1, CDKN1C, CDKN2B, CFAP298, CHMP1B, CLCF1, CLN5, CNKSR3, CNNM1, COPS8, CRYBG2, CTTN, CWC15, CYTH3, DBNDD1, DIPK2A, DNASE2, DOHH, DTYMK, DUSP1, EDN1, EEPD1, EFHD2, EIF3I, ELOF1, ERICH1, ETS2, EXOSC6, FAAP20, FABP5, FADS3, FAM107B, FBXO25, FRMD3, FUT6, GADD45B, GCLM, GDF15, GEMIN6, GFM2, GINS2, GJD3, GLCCI1, GOT1, GPRC5B, GPRIN1, GSPT1, GTF2E2, HABP4, HES4, HES6, HMOX1, HRAS, HSD3B7, ID4, IGFBP3, IL17D, INHBB, INO80C, ITGAE, KCMF1, KCNAB2, KCNC4, KIF5A, LIN7B, LMNA, LRRC75A, LYRM1, MBD3, MCAT, METRNL, MISP, MORC4, MRFAP1, MRPL4, MRPL41, MTERF4, MYC, MYL12A, MYRF, N4BP3, NAA20, NCBP2AS2, NDUFAF8, NEDD8, NETO2, NFE2L2, NME2, NPAS1, NSUN5, NTMT1, NUAK2, PALM, PALM3, PARD6B, PDGFB, PDLIM1, PFKFB3, PHLDA1, PHLDA2, PICALM, PIM3, PLEKHO1, PNO1, POLE4, POLR2L, POLR3H, PPP1R7, PPP2CB, PRKRIP1, PROM1, PSMD14, PYGB, RAB17, RAB5IF, RABEP2, RAC1, RASL10B, RBM3, RILPL2, RPL7L1, RPS27A, RPS27L, RPUSD1, RRAS2, RRP7A, RSL1D1, RTN4RL2, RWDD3, SAP30BP, SCARF2, SEH1L, SEMA7A, SH2B2, SHB, SLC29A3, SLC2A8, SLC67A1, SLC7A5, SLC7A7, SLIRP, SLU7, SMAD6, SMAD9, SNRNP25, SNRPA1, SOCS3, SPC24, SPDYE3, SPINT1, SPP1, SPR, SRP19, SSBP4, STK17A, SUPT16H, SYDE1, SYT15, TAF11, TANGO2, TBC1D12, TBC1D7, TEAD4, TEDC1, TESC, THYN1, TINAGL1, TMEM160, TMEM184A, TMEM9B, TNFRSF19, TNFRSF21, TNFRSF9, TPM1, TPM2, TRADD, TRIP6, TSR3, TXNRD2, UBALD1, UBE2M, UBP1, USB1, VAMP3, WTIP, ZDHHC12, ZFAND2A, ZMAT2, ZNF57, ZNF579

Column: mmc6.pdf-52-Unnamed_1
Genes (5): DDX3X, FKBP9, HSPA5, IGF2BP1, MCM3
